Paper: PMC7580001 (part 5 of 9)
Gene lists read by software from the paper's tables and supplementary files (Rummagene). Names were converted to human gene symbols, whatever the organism studied; row order is not kept.

Column: 12920_2020_777_MOESM8_ESM.xlsx-IDC_HotNet2_SNV_input-Unnamed_50
Genes (166): ADAMTS7 SLC17A8 NCOA6 ZNF8 MYH11 DENND4C CGN MED22 RBBP6 PDILT GCM2 LRRK2 CYP4F12 RHBG ZNF778 DLG1 SATL1 PARP16 SLC18A2 MIPEP LRRC19 UNC5B RIN3 CCDC87 IMPG2 PPP3CB SLC4A1 FGF6 ERCC4 GSK3A RNF214 COASY SHMT2 GPR37 PAQR6 TRIM28 PXDNL TRRAP ZRANB3 NSD1 BRWD1 CEP162 SERF2 PTPRO STN1 LZTR1 RIMS1 ABCC1 NDUFV3 NCOA3 CACNA2D1 AUTS2 TP53 PLXNA1 ZHX1 ADCY9 GOLGA3 TRIB1 UGT2B15 HLA-E HSPA2 KRTAP17-1 RAN GPR107 CNIH1 ASB9 TPH1 TRAPPC9 H3C11 NOL6 ARSB DNAH5 GRK1 EQTN PUM3 MAP3K3 SYNE1 SIRT7 GIPC3 PRORP SEMA3C TMX4 NUMBL COPG2 BUB1B SLC22A25 ZDHHC9 CSMD1 SMAD3 EXOC6 EP300 SERPINA11 BTBD19 KCND1 PRMT2IP BLTP2 CR2 DIPK1C EBF1 GRIK5 IL12RB1 NLRP4 ZNF451 PLXND1 CENPE HERC2 MPO OTOGL RYR1 OLFM2 SYCE1L FAM47B CBS AZGP1 BRSK2 KIF4A RNF20 PLXNB2 LAMA1 RPLP0 OR12D3 GLYR1 KRTAP1-1 SNX10 PCYOX1 ZSCAN5A DENND10 FBN3 CLASRP SEC14L5 GRIN3B DCAF11 ERBB2 PCDHGA7 GLDC TAF3 DNAH1 ADGRG4 MUC12 AMER1 TIAL1 OR1L8 DPM1 PNLIPRP1 OLFML3 ZNF347 CRTAM TRIM49 CHD6 PRKDC ZAN ITGB3 ACTR3C MRPS18C NOTCH2 KASH5 MYH4 RASSF5 CAPN8 ACAD10 COL6A3 CHIC2 KIAA1328 DYNC1H1 RAB26 ANO6

Column: 12920_2020_777_MOESM8_ESM.xlsx-IDC_HotNet2_SNV_input-Unnamed_51
Genes (164): PRMT3 BAIAP2 CASQ2 EIF2D CPSF1 FSCN3 PDCL CMTR2 DGKI BRWD1 PI3 RGL2 CYTIP LINGO2 ATP2C1 DRAM1 DNMT3B HECTD3 ZNF649 CD44 SLC25A41 KMT2D TRIM42 LETM1 FBN3 ROS1 MYH15 SCGB1C1 DOCK11 NOTCH3 RPGR ING1 ABCA3 EXOC3L1 VWA3A CD163 MANSC1 TRIP11 UPF2 POLR3D PRTG BPGM COL20A1 PRSS53 PARPBP MUC17 LCMT2 PTPDC1 USP12 ANKRD18B TRIM6 HAS2 APOBR GCAT ZNF638 EEF1A2 ARHGEF35 BRD10 COL1A1 HYDIN GLA RBM25 ZNF575 NAV3 KCNJ12 LAMA1 UBE2D2 ASCC3 RBM3 IQGAP3 TSLIG3B OSBPL3 LRGUK RIPPLY3 CNOT1 MAPRE2 ATRN SLC38A10 TSR2 TRPC7 INTU WDR93 ANK2 CACNA1D MUSK CNTNAP2 DNAJC9 PDK4 ARHGAP24 TARS2 BRIP1 ZNF724 OR11G2 FBLN2 USPL1 PRR32 PCDH20 TBKBP1 SERPINA4 ISM2 DLGAP4 RIC8B FCRL3 RNF145 AEBP2 SIGLEC1 SYNGAP1 CNTNAP1 UHRF2 DNAH3 LCE1A TP53 LRRC49 KRT73 GCNA MUC6 CUBN HHAT SEC16A SPPL3 PDGFRL TECPR2 MICAL2 PLA2G4D AURKA FANK1 SLC18B1 MYCBPAP FNDC3A PIBF1 MAP1A AMBN AGAP5 GATA3 TLR8 TUBAL3 PIAS2 ZBTB16 LAMB1 SGMS1 CCS NLRP2 PYGB ENAH DNAH17 KRTAP5-8 HLA-DRB5 LILRA1 ZSCAN5A ENGASE PCDH19 PREX2 NEK8 SAMTOR PMPCA PCSK6 FOXK1 PRR14L RTTN RFX1 USHBP1 AIPL1 IFIT1B FOXRED2

Column: 12920_2020_777_MOESM8_ESM.xlsx-IDC_HotNet2_SNV_input-Unnamed_52
Genes (158): ERCC6 VPS35L PAX6 KIRREL1 CRIP2 PIEZO1 CPA1 PLA2G4D PCDHA3 RBMS1 ATP4A SYT4 BRWD1 EVC DOK5 SEC14L4 AGBL1 B3GALT5 PMEL RPS6KA3 GABPB2 NOTCH2 COL4A2 BLTP1 ADAM7 TGIF2 TP53 DLGAP4 TBX22 CAMSAP1 ARHGAP5 CHEK2 CD19 BSCL2 ZNF506 ZNF318 CRNKL1 LRRC4C KIF2B SUZ12 AKNA VPS13C PRDM7 RUFY3 WNK3 HECTD3 PDYN BAZ2A RPH3A LAMA1 ZNF609 ACE IL18BP BBC3 CACNB2 TSSK2 CARMIL3 AP1M1 DOCK11 CNTN5 RNF111 FBRS C6orf118 CR1 POLD2 NLRC3 KCMF1 ALG5 ABR PTPRA OAS2 NAV3 CYP2A6 LRFN2 XRN1 KCNT1 TAOK1 TP53BP1 ANKRD30A HERC1 SLC13A4 CD70 MAGEB6 ZFPM2 TMTC4 ARFGEF1 HNRNPL GPRASP1 NELL1 PCMT1 DSG4 CPQ ILF2 COL4A5 STAB2 KIF22 OR7A17 RNF217 CDK5RAP1 PLEC ZNF430 DNAH11 CNOT12 ENAH DOCK5 H1-5 GAPVD1 ABCA7 AHNAK2 TAS2R31 JARID2 ZNF711 CUBN EARS2 DENND4A CAMK2A RC3H2 MROH5 BLTP2 PDS5B ABCD4 KLF14 ACP3 TMEM94 TULP1 CCDC180 TIPIN DNAH2 ZNF879 MYH7B PSME3IP1 CDH26 ALDH1L2 CIAO2B MYH15 HECTD4 OR2AG1 USH2A TMTC2 MYOF RIC8A MUC12 HAO1 LOXL4 ABCA10 HERC5 DOCK4 DICER1 OR51V1 RETNLB ECPAS FLNC MUC5B MGAM FBLN2 GYPB NES TTYH2

Column: 12920_2020_777_MOESM8_ESM.xlsx-IDC_HotNet2_SNV_input-Unnamed_53
Genes (156): CD34 DHX37 CHD3 OSBP UBC DMC1 TLN2 LZTR1 ALOX12 SCN4A CKAP2 CTSS JHY OXSM SLC38A7 PTPN2 RADX C21orf58 C18orf54 DMBT1 TP53 RARRES1 TRPV6 DLL1 ARHGEF11 CEP250 EPC1 ABCC8 TRIM6 SRCAP HSF2 MTHFD1 IGSF1 SMG9 GPRASP1 ITGB2 SCN3A SCGB2A1 OTUD1 GALNT9 DAOA HYDIN TMEM87A GPHN C16orf95 KRT35 RGL3 CCP110 PI4KA SPA17 RAPGEF2 S100A2 ZMAT1 LGR4 PPP1R26 CEP152 GJA5 PRKCQ MOSPD2 TEK HRC OR10R2 TTLL2 TEAD1 SLC18A1 MLLT10 MTMR1 NOTCH4 ITIH6 GRB7 B4GALT1 UTP20 ZRANB1 APOH LAMA5 ARHGAP5 CDC45 ZNF772 LENG9 HPS1 SLC39A1 FUS SLC12A4 RB1 ZMYND8 CENPE NWD1 LAMB1 ZNF730 SIGLEC8 BSCL2 NCOR1 EIF2S2 ATG16L2 PTPRO PHF3 SHISA9 CST3 ANKFY1 ZNF432 MON2 TRPM3 DSG4 SQSTM1 SEZ6L2 TACC2 CIITA VWA8 MUC5B OR4F17 BTN1A1 ARID5B RAP2B ANK1 MYH8 RYR3 CCDC80 BRSK1 NFE2L1 IKZF4 OBSCN ASB7 AGBL3 RAB3GAP2 VPS18 MUTYH SIPA1L3 PPP1R12A MAB21L2 ZNF786 ADAM9 NUSAP1 SLC38A10 MCUR1 ENPP2 IMPACT TANGO6 OCIAD1 ACSM2A BPTF ADCY8 SCAF8 RPL8 FBN3 CILK1 ATM CBS CCPG1 ASS1 SLU7 GPRASP2 TSC22D1 ADCY5 KATNA1 ITIH5 ANKRD50

Column: 12920_2020_777_MOESM8_ESM.xlsx-IDC_HotNet2_SNV_input-Unnamed_54
Genes (148): NLRP12 KLHL13 ZNF532 LONP2 OBSCN CD3G ZSCAN23 DENND4B GOLGA6D SLC4A1 CREB3L4 POLE3 REV3L FSD2 CCDC88C SLC35B2 BLTP1 SPTA1 DENND4C PI4KA RIPOR2 POTEG ABCB5 CD300LG POU4F1 GCGR FCGR1A ATP6V1C1 CSGALNACT2 ANKFY1 SACS NUP43 XIRP2 ETV4 STAMBPL1 COL4A1 RNF10 C1QTNF5 CYP2B6 DAPK2 OR5V1 EPC1 TASOR2 MTMR6 NEK10 TEX15 ZZEF1 GALK1 ATN1 RPS6KA6 SLC12A3 CHD4 PCMTD2 TNRC6A MAST3 KCNA4 ELFN1 ZBTB3 MUC16 VPS13C KRT38 NINL UBE3A EPN1 SPIN2B FAM47C OR7A17 PGLYRP2 KCNQ5 PLCG1 DSP ZGPAT ADGRB1 TTYH1 NUP153 ZNF562 FLNA SLC8B1 PMFBP1 PCDH15 NUP160 AMOTL1 PHLPP2 NPAS3 SDR16C5 CD72 ELN PRKAB1 CDC42BPA TAOK1 TSR1 AVPR2 DDRGK1 SEMG2 P2RX5 KAT6B WT1 GLRA2 NWD1 KAZALD1 SYBU C16orf78 FOXN1 PDZD2 SHOC1 FBXO10 SLC17A6 PIWIL1 ZNF827 TP53 GPR50 PGK1 OR4X2 GALNTL5 ACBD5 SLC10A1 HPS5 PROM2 SMOC2 PTGER1 DHX32 CASKIN2 MEN1 ZNF560 PLP1 UBR1 DLGAP4 TMEM132C MAB21L2 TCF20 SHANK2 MKNK1 USH2A CABS1 HGSNAT PIK3CA AIM2 RBM14 PEDS1 DPY19L3 TOPBP1 SAPCD2 EVA1C ACTB COL6A6 TMOD3 NF1 ALDH1A3

Column: 12920_2020_777_MOESM8_ESM.xlsx-IDC_HotNet2_SNV_input-Unnamed_55
Genes (147): COL5A3 SFMBT2 TTN TTPA FAT4 TCEAL2 KRTAP13-3 OR2D2 FAHD2A PSMD11 PTEN NOMO3 TAAR5 CFAP141 WSCD1 CYP4F11 RBM14 OR4N2 TP53 SLC16A5 CACNA1A DNAH8 RYR1 WIPI1 CRTC1 MRPS21 ALPK3 NRK ABCC6 TYMS HOOK3 TTC39A IGSF9 ARHGAP30 AFF2 MT1M FER1L6 PCDH11X KIF7 GALNT8 GUCY1A2 CHRM2 DOT1L ADAM20 SLC39A7 CSF2RB KIR2DL1 ZC3H13 SYNE1 FAM47B DNAH5 TAF1L MFN1 HERC1 BCAR1 EPS8L1 CIT CENPB RNF214 CYP2C8 VAV1 SHB NEURL1 VCF1 AKAP12 WASHC2C PRIMPOL ADAM15 PFDN6 OR10G9 TANGO6 ZFP3 WDR44 SUFU ENDOU ZIC2 SPPL2A ZMYM3 OR4K15 PPME1 CRY2 MYH8 FAT3 OR8H2 SPTAN1 MSH5 MPDZ SMG8 PTPRD CCR9 EGFLAM ATXN1L QSER1 PLSCR2 SUSD4 CDC5L KDM6B GPR42 PSMC4 IFT140 KIAA0319 GOLGA6L2 KCNV1 CCDC146 SIM1 OR4Q3 CACNA1F CKAP5 AXIN2 NFATC3 PLEKHG3 GRIN2A SETX OR2G6 SLC25A15 THRA HERC2 TMPRSS6 MOSPD3 PHRF1 ABCA9 MGAT5B RAE1 LRRC18 PIK3CA HDHD5 CARD11 CEACAM6 OR5I1 CD163L1 GYG2 NCOA3 AMBN MBOAT4 DOCK11 KLHL34 TMX3 RUNX1 CTPS2 FREM2 ANKLE2 ATAD5 SELENOS ZNF79 DEF8 URB2 MYPN

Column: 12920_2020_777_MOESM8_ESM.xlsx-IDC_HotNet2_SNV_input-Unnamed_56
Genes (141): TLN1 NID1 C1orf56 NPAT NUP160 AKTIP SLC10A7 USP12 FBRSL1 AKAP11 DNAH7 CNDP1 FER1L6 HERC2 ATOSB DNMT3L HAUS5 ALDH3B1 MAN2C1 TNXB CDT1 ASAP1 ST3GAL2 C6orf62 RIT1 LRTM3 GTPBP1 SCP2 DOCK11 COL12A1 KRT14 TEP1 KRTAP10-1 KCNJ9 SLC4A9 ZFPM2 ZPR1 XPO5 CCND1 MUC2 DIMT1 LRRC70 DNAH9 SERPINB10 AGBL1 DACH2 FSCB KIF27 QRICH1 MEFV DNAH17 BRCA1 HAX1 PPM1L KLHL42 ABCC12 EEF2 SLC24A3 PKN1 ACSL4 ART5 SLC38A10 NPAS1 ZNF585A MAML2 KCNK13 DNAJB14 TP53 FAH LRP4 MAMSTR PRDM1 RHBDF2 MYO7A TUBGCP2 TNS4 EXOSC2 FATE1 CAND1 IQSEC2 CCDC82 ZNF384 AKAP8 HGSNAT OR4D10 CPAMD8 GYPE SPIRE1 AVPI1 ECE2 VWA3B PABPC1L KRTAP5-1 PPP2R3C SPATA31A6 STARD9 ACTG1 MDN1 NOL12 MID2 PLAC9 SUN1 PDE6C DNAH14 NDUFS2 ATP13A4 PCDH19 ZNF407 CCDC180 TANC2 HSD17B6 PLCB2 CUL4A KIAA1755 RNF216 ASNS ATP2A1 RHOXF2 DYNC2H1 SAMD9L METTL4 NKRF OR9A2 GUCY2F NOTCH3 CD79B CDC42EP1 AFG2B USE1 LIMK1 DGKI GTSE1 ADCY3 TMEM170A NRXN2 ZNF844 USP49 ZNF429 ZNF677 HFM1 TULP4

Column: 12920_2020_777_MOESM8_ESM.xlsx-IDC_HotNet2_SNV_input-Unnamed_57
Genes (140): CDYL2 OR2A12 GTF3C4 AK9 PARP1 GPR32 GRIN3A STAT6 BRCA2 GPAA1 RNASE8 SYNM KRTAP10-8 ZFAND2A GCLC MAP3K9 GTSE1 MPHOSPH9 TP53 CD3D ECPAS SLC43A3 RYR1 SLC5A12 ZNF462 ATP8B2 ANKRD30A DSE CUL4B SLC25A11 DMXL2 MC4R CASQ1 METTL2B DNAH9 SEC24D PLIN3 ST6GALNAC1 KCNJ5 PCSK5 SYNE4 MIMS1 EIF4ENIF1 WNK1 HYDIN CDK5RAP3 DMD PDZRN4 LRP4 HS6ST2 SRRT LRRK1 ZNF461 H1-2 ACTN2 ERO1A TBCD KIR2DL2 SLC24A1 ANKEF1 RAI14 MLC1 SERPINE1 BEND7 CD5L SLC4A9 FAM151A ZNF687 BCKDK UTRN VSTM2B CAMSAP3 SARS2 SERPINI2 MUC17 TNFRSF10D KATNB1 TBCEL SPTB TIGD5 CLCN2 GRIN2B NLRP5 TTC9 AVPR2 PSMC4 RNF113A NOTCH3 ABCC2 CD300A MLIP CHD6 MBTD1 ZNF407 ACTB CCS IGDCC4 SPRED3 CUL5 ADGRB1 BDP1 ADAMTS6 LYPD3 LGALS4 ASXL2 TNNI2 RAB20 XRRA1 SHCBP1 ZHX2 TGFBRAP1 SLC2A3 PDE6B C7 DNAH7 PIPOX SLC12A6 OTOP2 TMEM245 TRPV2 USP51 ESAM SPIRE2 SOCS6 OR52D1 LCMT2 MUC5B DKK3 CDC25B CDH4 ADAMTS13 TTC19 ABCA13 OR4C12 ZNF41 GAB3 CHRDL1 CNGB3 FMO4 MACC1

Column: 12920_2020_777_MOESM8_ESM.xlsx-IDC_HotNet2_SNV_input-Unnamed_58
Genes (134): OSBPL1A ATF7IP DCC FGGY ZNF780B MAS1L STRN3 ZNF736 FAM47A DCAF1 MUC6 ELFN2 RC3H1 APC IL6R NCS1 PHC3 ZNF438 FHOD3 ZNF540 EPOR RFX5 ZNF571 GYG2 RYR1 PTPRD ZNF586 OR52A5 KLK5 TUBB4B PCDHA4 TRAPPC8 TYW2 ZNF426 RUBCNL SCRN1 MYBPC3 SLC22A10 A2M PRKCH LAMA1 SCFD1 RNF43 PRPF4 SRPRA LCMT2 CHKB ANO1 EDEM2 MMP13 TP53 TBX6 PALM2AKAP2 MYO9A DNAL1 PATL2 PAPPA CUBN RBM4B HLF ATP4A FASTKD3 DNAI1 DCAF8 NPIPB15 SMYD4 LDHC CALD1 POLR1G LAMA3 CD163L1 TSGA13 COL1A2 BMP5 GTF2IRD2B OR7D2 TRPC5 FAM186A SHROOM4 RANBP2 SLC35B2 KRTAP4-8 IAPP LRRC10 ACAA1 KSR1 PTGES3 CCDC144A ANKRD6 ADNP2 SLC22A11 ITGAX ATCAY EMILIN1 PYGB ACE FAM135B ATP9B HGFAC HEPH CHSY1 PCDH11X DCP2 OSMR NBAS RELN IL11RA BTK CCDC9B SLFN12L RASGRF1 ZNF142 ZNF285 TMC4 TMCO1 ARID1B PDPR SF3B2 NHSL1 N4BP1 SLC23A2 CTNNA3 LIMCH1 ZC3H13 TEX15 CUL4B RYR2 CSMD1 PRG2 EIF3M THRA GPR32 RNF146 AP2A2

Column: 12920_2020_777_MOESM8_ESM.xlsx-IDC_HotNet2_SNV_input-Unnamed_59
Genes (135): HEATR5A UNC13C TGIF2 YEATS2 FH KCNU1 DNAH3 FBXW10 GAPT DCLRE1C ZMIZ2 YTHDC2 CNDP1 KDELR2 NECAB1 AANAT PEAK1 NELL2 CNN2 TNFSF14 ZNF611 HAUS6 PLIN4 PROSER3 SORD LYL1 OFD1 MRPS7 PEG3 LIPN CHD6 CASKIN1 ARID3C PSMD1 NEGR1 PLBD1 ARMCX5 ASXL3 PAX4 RARG TBL1X RIN2 SLC2A9 PKHD1L1 ZNF582 GBA2 TUBE1 NF1 BTBD1 MED13 FLI1 LIG3 ARRDC3 LRRK2 GET3 HTATSF1 LINGO4 SELPLG ZNF277 SRPK2 FAT3 FPR1 MEGF8 SUCO COQ4 EEA1 SEMA4D AGBL3 DNAH8 UBE2G1 PGRMC1 RALGDS DDX27 KRIT1 SIGLEC12 ZNF44 LCMT2 ANKRD17 TRPA1 CNTNAP4 ALDH1L1 ITGB4 SLAMF7 TENT4B CA9 GRIK2 TRPM7 ADGRE2 PYGO2 NKAP FAM111B TP53 SNAPC4 SALL1 SMPD4 IQCN DNHD1 LAPTM4A POMZP3 PCDHA4 MACC1 ZNF844 AKAP6 LILRA1 LMTK2 SSRP1 INTS5 CYP2B6 ITGA1 BRCA1 MRPL23 KRT17 GALNT14 RPL17-C18orf32 TMEM132A DMXL1 LRFN5 WSCD2 SEC16B OR52K1 UCP3 RASGRP2 NISCH NCOR1 FAM47C CTU2 HM13 DIAPH3 ORC3 SNX32 CHST3 UBE3A TCEA2 KIR3DL1 SYNE1

Column: 12920_2020_777_MOESM8_ESM.xlsx-IDC_HotNet2_SNV_input-Unnamed_60
Genes (132): ALDH3A1 ABCA9 ZNF526 GRID1 ENPP2 C12orf42 PKHD1L1 TMEM94 PFKP APMAP SEC23B PRMT5 TGFB1 KIF4B SLCO4C1 TPRN APOF IER2 ZFHX4 NF1 ZNF497 SLCO1B3 MCOLN2 VSIG10 ABL2 STIP1 PACS2 CYP2S1 FOCAD CACNA1D HYDIN NOS1 AMPH SHOC1 TUBB4A HSD17B4 FANCD2 PRDM10 MRPL49 ITGA11 YWHAB SMURF2 SHROOM2 ITGAL SLC34A2 TC2N CNTNAP2 CHD6 ZNF229 SERTAD3 HDAC2 RBMXL3 MFGE8 FZD6 ANKRD34B ENPP7 LOXHD1 LUZP2 MAP3K19 PDXK PCBP2 ANKRD45 SVOPL PITPNM1 HNRNPH2 KCNJ2 MAGEC1 CACNA1E BCORL1 ZIM3 STAG3 BTBD10 DNAH10 SEC31A ATAD2B CATSPERD ZBTB21 MAGEB1 ABHD16B ZDHHC11B NUP205 WDR64 TFPI2 MUC19 MTCL2 CUL7 POLM ASXL3 CAPN1 TRPM2 SLC25A51 JAG1 TP53 KMT2E KHSRP ADAMTS13 FLG RASL12 DSEL ZNF44 LRRC37B VPS53 DNAH11 MYO7A HYOU1 NEO1 AEBP1 FKBP15 ZNF624 HEATR5B CGNL1 PZP SHC1 PPP1R3A CYP11A1 OTC KCNG4 KIAA0408 TGM7 ACTL9 ZNF366 ACD SYNE1 NOL4L PCDHA4 RPL13A KIR3DL1 CFAP184 CNN1 OR4X2 GNAQ SPAM1

Column: 12920_2020_777_MOESM8_ESM.xlsx-IDC_HotNet2_SNV_input-Unnamed_61
Genes (129): CACNA1D PHACTR3 SYNJ2 PKD2L2 ZCCHC14 RPRD1A DNAJC14 USP25 ZNF48 TP53 TMEM248 MIPEP MBLAC1 TBC1D10C MBD6 MUC16 FKBP6 RBM14 MYO19 FLAD1 PAXBP1 GOLGA6A OPRK1 WRNIP1 OR7G1 CNTRL LHX4 SLCO1C1 AKAP9 BNC1 HNF4A CDKN2A PTPRQ TLE4 OR6T1 SPECC1 SPATS2 MYO3B ERLIN2 PLCG1 ACACB ATP9A VPS26B ANPEP PDE5A HSD17B4 CYFIP2 CHST9 GPR85 LASP1 MYH7B TG AP1G1 HNRNPA2B1 PAG1 NOXA1 MEP1A ZFP28 STARD6 ATRX DMD MTMR1 L1CAM MCOLN1 MKRN1 ZNF671 CAND2 HYDIN SNX15 PITPNC1 SBF2 PIP IGDCC3 FXYD3 DARS2 CHSY3 OR5D14 GBP7 NOL4L LCE5A OR2A4 SERPINB3 DNAH10 TRIM41 EIF2S1 PLEKHH2 MOK NFE2L1 KCNQ2 DLGAP1 BMP1 TASOR2 KBTBD3 CABP5 OR6X1 PTPRT ACTL6B TCTN2 SLC30A9 CDC73 SIGLEC5 SPMIP8 SLC22A25 ACSM3 SFI1 CACNA1I PDCD11 DOC2A ARSA AHI1 DNAH17 DNAJB1 GLG1 CFAP184 PLIN4 SLC7A3 GIMAP6 ZC3H7B ZNF835 SREBF1 COL9A3 ITSN2 TLE3 UNC13A ABCB8 RBPJL GSDMC RRM2 TFR2

Column: 12920_2020_777_MOESM8_ESM.xlsx-IDC_HotNet2_SNV_input-Unnamed_62
Genes (126): RAB39B IL11RA RELN FLNC ZNF217 PMEPA1 DEFB1 SMC1A AGBL1 ERLIN2 ABHD17A ENDOV AHNAK ATF7 DNAH11 ZNF646 ZNRF4 YLPM1 CACNA1B NELL1 RUNDC3A RAD50 ZNF786 SUV39H1 PAXIP1 PTEN ITPR3 USPL1 GBP4 DEPDC4 MAPK4 LRSAM1 EBF1 OR10H2 POLR2B KMT2A PRKG1 SLC6A14 E2F1 PPP1R3A BLTP1 PYROXD1 BRD2 GPR139 MAP2K4 BCOR DNAH10 NUP62 DARS2 RIC1 CLTCL1 CCDC146 RPGR ADAMTS19 LENEP NF2 LAMB1 PRSS53 CACNA1E MATN2 ATP4A ZHX2 PRR19 OR10G9 TP53 COL1A2 PHTF2 TRPM6 TEC SLFN13 ZIM2 CDK10 SLC10A1 ZCWPW2 ZNF384 BRCA2 NLGN4X USHBP1 AAGAB PNPLA3 RTN4RL1 CDC27 PKD1L2 SMAD4 NYAP1 KIF14 CD163 BBS9 LRRD1 FGD6 GUCY2C MYH9 RB1 HSPA9 CHD4 BRAF DEFB127 SYNM BCO1 ZNF44 SRBD1 FAM9B NBAS ANGPT4 NHERF4 KIF19 RNF40 GATM PJVK LINGO2 MRPL38 NRIP1 ULK2 MYH7B ZNF75A FRMPD4 MYO5B ZSWIM4 STN1 SPATA2 PKHD1 EIF2B4 HTATSF1 CD248 OR5H15 PI4KA

Column: 12920_2020_777_MOESM8_ESM.xlsx-IDC_HotNet2_SNV_input-Unnamed_63
Genes (121): ITGB3 PNPLA3 RPGR CCNQ MSH6 TOMM22 KCNJ15 GUCY2C RC3H1 DENND5B TP53 RAB3D RTN4R KIT DIDO1 ZFP30 ACTL9 PSG7 BIN2 CAMKK1 FDXR SPTBN2 CSMD1 BPTF UBN2 ZNF121 AARS1 DLGAP2 SMO QSER1 AKAP9 FBXL6 CHD4 TAF6 PJVK ANO8 DHRS13 CLEC1A FAM47A MTG2 FLNC EGR3 HSPA4 NSUN5 ATP5F1A ALDH1L2 INSR IGFN1 DCST1 ARHGAP32 MED14 WDR55 GIMAP2 COL6A2 DIS3 LAMC1 ZMYND19 NCOR1 MED20 VWA8 PLEKHG4 SPDYA CCIN SLC5A5 PLB1 HTATSF1 IFNL1 EPPK1 PHYKPL AWAT1 PROCR OR4K2 NBPF4 ZWINT CDH22 RPTOR MAVS SUOX SLC39A7 LLGL2 GAL3ST1 TRPM6 GRIN2A SRL FREM1 MAN1B1 TRIP6 SCN10A EIF4A3 ATP2C2 TRIM51 TTYH2 CELA1 DIABLO IGSF9B TTBK2 PKHD1L1 COG3 ERLIN2 KIAA1549 PKHD1 VCP CRNKL1 CDH1 BRCA2 SH3TC2 HUWE1 TRIM46 ADPRH SORBS2 PRAG1 TMPRSS11F KRTAP4-7 MDGA2 MUC12 CEP295 ZZEF1 DNAJC5 HOMER3 TRIP4 ERN2

Column: 12920_2020_777_MOESM8_ESM.xlsx-IDC_HotNet2_SNV_input-Unnamed_64
Genes (121): ETHE1 ZNF711 PNPLA6 ABLIM3 FASN RUSC1 ELAPOR1 SPTB DNAH10 TTN ADGRF4 DPP3 TASP1 COPS3 DOCK5 KRTAP19-5 TCF20 GIMAP7 BCORL1 PCDHA4 DDX39A PSG2 TICRR GRIA3 ABCA6 PEX26 MEIOC SUGP1 TMEM132A ATXN7L1 CUL4A CEBPZOS SULF1 MEA1 KIR3DL2 PVRIG ACTL7B SRSF2 MATK CHD4 CHI3L1 RB1 ANKRD11 GASK1A ZNF729 ERBB3 MIEF1 HSPA2 FRS2 METTL23 TRPC6 HEG1 RAB3D FBP1 TMEM267 KLC3 RPS6KA3 MUC16 GALNT1 YPEL5 CSMD1 SMYD4 CTNNA3 ZFHX4 CCDC144A SLC38A10 BRD10 TECRL OR4K2 PRUNE2 CSNK1E RNF32 SPATA31D1 TBC1D22A C2orf42 SCARA3 LCA5L GLI1 POLR2J SACK1B RAMAC BMP15 TBC1D8B DYRK4 CLK4 SPTBN2 DLX5 MUC12 ZNF500 OR1D5 LAMC2 FOXM1 ZC3H13 CMIP CAPS MON2 RABGAP1L CENPE PCNT GRIA1 KIAA1210 MGAM GPR173 SETX GRK1 CECR2 NSF ZNF526 ASH1L RECQL5 NIN PRB3 LRRC37A2 AGK ZNF100 ZNF530 MCM3AP ITGAM PAX5 LRTM3 QSER1

Column: 12920_2020_777_MOESM8_ESM.xlsx-IDC_HotNet2_SNV_input-Unnamed_65
Genes (118): CDK17 NEXMIF HOOK2 PPP2CB GABBR2 SCARB2 OTOGL LRRC74A TP53 TLR7 DKKL1 PLEKHM1 KIF1C IPO5 SLC15A5 CYLC1 SLC2A11 MIS18BP1 MAP3K7 NUTM1 UTP20 SHISA7 PLEKHG6 ALKBH5 CRIPTO TWF1 NRXN2 OR1A1 ASTN2 OBI1 CCDC61 LZTS1 IL21R GRM8 RNF148 EP400 DHX57 SFI1 SLC39A6 SEPTIN4 ESYT3 MAST1 HLF TRPM4 TDRD5 FLNA RYR1 FHOD3 CDK10 C9orf43 SLC38A10 AMIGO1 ITGB3 PTCHD1 DOK2 ATAD2 FAT3 SURF6 ZNF181 HCFC1 SLCO1B3 GIMAP7 TTN RASA3 DPY19L4 CUBN CYP2A13 ACAP1 MAMLD1 SRRT PREX2 KDM2A TET1 PPP1R15B SRCAP PTPRD TCF20 IL1RAPL2 DCSTAMP NLRP11 HNRNPH2 KXD1 SYAP1 ARPC5L ASH1L CHGB CEP162 OR4D11 THADA PCGF1 ZNF274 USP9X SLCO4C1 PCNX1 FAM3B MRPL52 DOCK2 DDX41 SARDH PCDHGA4 MGAT5B KMT2B CYP7A1 SEC24B PTPRA BRINP3 RPGR PPFIA2 DCC MTMR9 TFEC SH3BGR RBAK FAM186B MUC16 TRAPPC8 KMT2E SMG1

Column: 12920_2020_777_MOESM8_ESM.xlsx-IDC_HotNet2_SNV_input-Unnamed_66
Genes (116): ZNF268 PRDM13 CC2D1A TYR CXCL17 CALR3 NGFR ZNF544 ARHGEF2 GALNT9 CFAP61 FHOD3 ADAM9 SMAD4 HOXA6 SLC17A8 ARHGAP35 DEFB129 SYBU SLCO1A2 RNASE9 DEUP1 SREBF2 PARP10 AKR1D1 THNSL1 ZFHX4 DNAH6 WBP2NL RADX PCDHA4 MYH14 PLXNA3 TFDP3 DHX57 PCDHGA10 CHD4 PPP1R21 PIEZO1 ATP1A1 HUWE1 XPO7 ALAS2 GCGR STAC2 TSNAXIP1 SEC24D PAN2 RGS21 NFASC CACNA1F GIP COQ3 PDE6C RALY CCDC88C PLCZ1 AKAP8 ZNF552 DZANK1 IMPDH1 FNTB FERMT3 KRABD4 UBE3B ARHGAP11A KIAA1549 GIT1 NUP205 ABCA2 TAF1L UQCR10 PCNT ASXL1 HPS3 MTMR4 DAP3 TP53 ZNF184 H1-3 PASD1 TSC22D3 VSIG1 DRD2 FABP12 F8 ALG10B NUMB PTH1R APBA3 PROZ ADAMTSL1 ZNF526 SLC27A4 SMAD2 TSHZ1 ZSCAN29 RBM19 MSH5 TSPAN12 CAPZA3 PRKD1 TOX PHF23 DIP2C IL1RAPL1 CCNQ HERC6 RNF20 SYMPK PKHD1L1 HSPD1 INTS6 ZNF20 FBF1 CEP350

Column: 12920_2020_777_MOESM8_ESM.xlsx-IDC_HotNet2_SNV_input-Unnamed_67
Genes (112): FOXA1 NLGN4Y OR4D11 PEAR1 GPD1 CD101 HSPH1 GPC5 KRT72 SPTBN1 MROH5 CAMSAP2 HACD3 TTLL6 METTL4 DIAPH2 CROT ANGPT4 DAZAP1 SLC1A6 MGAM LAMP1 OR5W2 MAP3K12 BPTF ZNRF3 CHAD FOCAD TCERG1 XRCC2 TAOK3 STK35 ADAM29 C8orf48 ZNF407 MTHFD1 ATP6V1G2 INTS6L XAF1 STAT6 TRIM10 RMND5A USP20 SUGT1 CNDP1 SVIL GTF2IRD2B KATNIP CTNNBL1 XKR4 ZNF318 HMCN1 SON OR7D4 RPL7 HYAL4 NOP58 GLDC PRUNE2 CAPN6 MYH9 SLC41A1 AMOTL1 COL4A6 BPIFB4 C4orf17 CC2D1A OR2J2 ZNF81 RSL1D1 RGS22 DHX57 TSKS NCOA3 NINL SLC25A32 TP53 ST8SIA1 F8 FLT3LG MYH10 VWF OR7C1 ADAMTS10 PCSK4 BRCA1 STMN4 CYBB ZNF85 FZD8 BBOF1 MST1 GON4L CCDC39 ETHE1 AQP5 CSMD3 CYFIP1 ACIN1 BIRC3 SUGP1 ECHDC1 CASK CALHM2 PSG1 CERK MYB GNL3L ZMYM5 SAMD14 SLC25A25 FABP4

Column: 12920_2020_777_MOESM8_ESM.xlsx-IDC_HotNet2_SNV_input-Unnamed_68
Genes (108): HACD4 ZNF230 PSMA3 MED1 CYP3A7 CENPE APBA1 ZNF491 PKHD1L1 FNDC9 PEG3 KIAA1210 TP53 ADGRE2 SIAH1 RTP2 GPR143 DOCK11 COMP GIMAP8 MUC16 KIFC3 CHD7 SEC23A GAGE2D SMARCAL1 GOLGA6L2 ARHGEF11 THOC2 SYCP2 IL1RAPL2 RAX2 ZNF551 SYNE1 C12orf71 TSNARE1 RHPN1 L3MBTL1 RAD51C BTBD9 KCNK13 HERC2 ABCB4 ANKRD12 SEC23B SLK COL12A1 LIMA1 SACK1E EYS GRP ZNF85 MYC MYOM2 EML4 HECTD4 PLXNB3 PCED1B TCEA1 RIPOR3 NUP214 UGP2 ABCA9 HOXB2 TIAM1 GON4L EFNB1 SIGLEC7 SLC25A32 MDC1 LRRC63 NCAPH MYH7B TPR OR8B12 HECTD1 KIAA0408 AMZ2 KLHL38 SLC71A2 ZBTB12 SLC26A9 MST1R TBC1D4 ESPL1 CDK16 CAMSAP2 PLXNB2 WDR11 SLITRK2 FADS2 ADGRL1 MED22 CCDC159 MYH2 ITGA10 MBNL2 KNTC1 DRD2 FXYD3 BAIAP2L1 AKAP1 TENM3 PREX1 ETS2 DGKA SUGP1 MYBPC1

Column: 12920_2020_777_MOESM8_ESM.xlsx-IDC_HotNet2_SNV_input-Unnamed_69
Genes (108): SLC24A4 CSMD3 XPNPEP1 VWA3B DOCK4 HECTD4 RBMXL3 PCM1 CAPRIN2 RWDD1 RAB11FIP1 WDR7 JAK3 KCNA1 CADPS NKD2 ELL KLHDC4 XKR3 KBTBD6 DOLK ZNF441 NFATC4 BRPF3 GATM SIX1 PIAS3 DSC2 LSR ITPR3 ZFP36L2 VANGL2 UFL1 DNAH10 RALYL VPS13B SIX4 MAST1 FARSA SATL1 ASXL1 AGO3 TRAPPC8 IFNA4 PAXIP1 OVCH1 SBSN RARA SLC17A7 ADGRA2 NRK PPP6R1 PLXNA2 AGTPBP1 TECPR2 KIF14 SPTBN5 MX2 EDA NOL6 MAPK4 ADAD1 NUP58 SLC5A3 OSBPL2 EML1 BCOR ZNF551 RYR1 SGPP1 RTN2 RUFY4 KHDC4 TMEM63B PREX1 ETAA1 MPO ABCA9 NAV1 LRRC27 PEX26 THOC2 CYRIB PLAGL2 HOXB3 CLEC18B AURKB CEMIP2 DGAT1 CSKMT MUC17 URGCP NELFCD CNTLN PTPRZ1 LSM11 KRTAP10-2 NSD2 USP9X PLPP2 H3-3B ZNF248 RNF17 RFX3 NDRG1 COL14A1 ZNF347 DHRS4L2

Column: 12920_2020_777_MOESM8_ESM.xlsx-IDC_HotNet2_SNV_input-Unnamed_70
Genes (107): ASCC3 ABCC8 IGDCC3 SPANXN5 FREM3 NCOA3 FAM135B BHLHE41 PMF1 FLNA AKR1C1 ICE1 SDR39U1 ETS2 CD93 IER2 TTLL5 CYP11B2 ZFHX4 CPSF1 SLC35B2 PLAT AQR POLR1D INHA SACS TP53 OR10A6 ZNF394 OR2T29 SLC25A14 THADA NDUFB9 AXL CPOX SMARCA1 ZDHHC8 LONRF1 TMEM63B SCG3 RYR1 CAMSAP2 CYP1A2 ETAA1 FZD6 TRAPPC9 DPP8 PALM RFPL3 DMRTC2 CALD1 NOL6 SEC16A FASTKD5 POLD1 SARAF PIAS3 RIMBP2 SEMG2 ZNF277 ZNF248 ZNF418 OCRL ZNF841 RYR3 UTP14A NSRP1 NFIB GOLGA6L2 FAM20A LRRK2 PPEF1 RFX8 SLC24A4 SPATA46 ECM2 ONECUT2 SNAP23 PHKA1 DEFB119 COL5A3 KDM5B SMG8 KMT2D MYO16 MUC16 RHPN1 NRK RARS1 ELFN2 ZNF611 NRCAM MTO1 CARNMT1 GSN NOP14 UNC13A KLHL1 GAPVD1 UBQLN2 KRTAP4-9 ZNF527 NEK2 ATM ABCA7 HSF2BP ZNF540

Column: 12920_2020_777_MOESM8_ESM.xlsx-IDC_HotNet2_SNV_input-Unnamed_71
Genes (104): AHCY PEG3 IL2RB LOXHD1 NOL6 CHD8 RYR3 NUDT13 MCRS1 IFNA14 TP53BP1 TMIGD2 CYP26B1 PPP1R12B RBL1 NAV3 NBR1 RSPH10B2 EVI2B TRPM6 CHRNB3 ADGRB1 FAM171A1 PRMT2IP SLC16A14 SNX3 RELN FHL1 MYBPH NFKBIB GJA8 TSPYL5 DUSP9 NUTM2F TSPYL2 ITGA11 RB1CC1 OTOA GPR75 MPP1 RAB33A MUC16 GFUS SPRED3 ZNF208 MYH9 ZNF541 CALD1 CHST2 ULBP2 POLR1D ADAM2 PCIF1 E2F1 UGT3A1 MYBPC2 ZNF180 RB1 KATNAL2 FRMD6 FAM124A DCAF13 SUSD2 NOP14 NUDT10 ARRDC4 HAND2 MROH5 PEX11G RHBG CCNQ KASH5 MTHFS VN1R2 ASPRV1 OTC PDGFB TRPC4AP CPT1C CFP USP3 UBTD2 GORAB STOM CHGB KCNH6 RPS6 TMEM220 NBEA PRKCH CHRM2 AHNAK2 TMEM255B ZSWIM4 POM121C SLC22A24 MAP4K4 OR10G4 TARBP2 KRTAP10-3 FGD4 GARIN4 OR13C2 OLFML2A

Column: 12920_2020_777_MOESM8_ESM.xlsx-IDC_HotNet2_SNV_input-Unnamed_72
Genes (99): ZNF483 MAGEL2 ADCK2 EQTN GFI1B FAM171A1 MLPH PPEF1 DSCAM OR6C6 ST18 CORO2A OPLAH BCAN RBBP8NL HAUS4 FATE1 RBL1 MLC1 RIMS2 ZWILCH IFIT2 KAT6B PHEX PARP10 WDFY2 NOP14 UBAP2 SLC5A5 ZNF554 CALD1 ADAM29 MSANTD2 XPNPEP3 OR1J2 DTD1 NOL6 NUMBL GPR52 HSPH1 UPF1 OR10H4 HOMER2 ZNF335 ESRP1 SYTL3 MED24 KLHL25 ZNF319 CPEB1 ZNF878 CPT1C RP1 MTMR11 PRELP PC SALL1 ZFP64 NLRP12 ZNF579 NOS2 LILRA4 ATP2B4 FAM186A LRRC49 SLC35H1 ZNF541 POC5 CREBBP GARIN4 PIK3CA EML5 TSHZ2 CAPS2 IL36R KTN1 SPATA31G1 OR2V1 P2RX7 ATP1A3 RTL9 ATRX GPRC6A CDC27 RFX1 NYNRIN C2orf78 CYCS NEXMIF ZFYVE19 MCF2L PIK3CG TAS2R16 CARD14 SDHA MOV10L1 PSME4 TUT7 ADAMTSL1

Column: 12920_2020_777_MOESM8_ESM.xlsx-IDC_HotNet2_SNV_input-Unnamed_73
Genes (93): IMPA1 MMP25 ERBB3 FOXP2 SOX2 TICRR ADAMTS1 MAN2A2 ZNF770 NCOA2 CPZ CFAP47 LSM14B VPS54 VAC14 NCAN HS3ST4 EFCAB13 ELOVL3 AR ANGEL1 NIFK ODAD3 NOL6 KIF11 RAB3GAP2 ZFPM2 INPPL1 FCGBP SLC13A4 MLLT10 FAM131B FAAP24 SLC15A1 DGUOK ADAMTS7 ZC3H11A GOLGA8G TNC ADAMTSL4 CKMT2 EXOC3 FAM47C VPS13B DNAJC14 TAAR6 AVPR1B ZNF829 FNDC1 DGCR8 ADCY9 PRKD2 SRGAP3 SFMBT2 HSPA2 BICD1 TMEM268 CYP2D6 SPART RTL9 WNK1 ECM2 SLC25A53 RYR3 ZNF726 NTRK3 TLN1 TRAPPC10 FCRL5 LINGO2 BNC2 ZNF534 PELI2 PARVG LRRIQ1 KIAA1210 NUMBL ZNRF2 GPR37 CLPB TNN CACNA1H KRT31 ZNF582 NPDC1 KLC1 CCDC62 SULF2 RPGR IL1RAPL1 AOC3 SECTM1 TRAF1

Column: 12920_2020_777_MOESM8_ESM.xlsx-IDC_HotNet2_SNV_input-Unnamed_74
Genes (95): SRGAP2 CREBBP GSAP UBR5 KISS1 TFAP4 SPAG6 AVPI1 PLXNA4 SMARCB1 TMEM94 GRIN2A VPS13A CEP20 TMTC2 BFAR TMEM63A C2orf81 FAT3 PAGE5 CRAT COL15A1 ZNF17 DPH6 RIMOC1 FREM1 UNC13C OR6S1 PSG6 PWP2 APC KIF5B IFNAR2 TSKS MAN1B1 TP53 UNC5D HSPBP1 ZNF280B TDRD12 HOXB1 FRMPD1 ZNF384 NSD2 CSMD3 KRTAP24-1 FRMD5 EPB41L3 ZNF799 PPP1R3F FMNL3 ZNF423 ZNF790 IVNS1ABP TRMT2B VPS26C RADX CCDC120 SBNO1 BMP1 SGSH CDH1 C2orf42 POLG FCRL2 STARD10 ALDH16A1 IGF2R FLT3 ODF2 DCAF10 EDA2R IGSF1 RLN2 GLRA2 SYK CEACAM5 ZNF548 STON2 RPUSD3 PRKACG ZIC3 MINDY1 SLC4A8 FLNA DARS1 WWC3 APOL3 CCDC186 CITED2 BCL11B HPR RPAP1 FGD6 ANAPC4

Column: 12920_2020_777_MOESM8_ESM.xlsx-IDC_HotNet2_SNV_input-Unnamed_75
Genes (92): PARP1 PAX5 ZNF790 IKZF5 STAB2 RMI1 CEL RPS6KA6 EIF2AK4 MAP7D2 JARID2 POLD1 HMGXB4 TIAM2 MYO18A GTF3C1 TMEM132D DSTYK CDHR1 ASPH KRT32 VWA3A CCDC7 POLR1G VWDE SLC24A3 SAMD9 RPAP1 ECM2 PIK3C3 FAM135B MYH9 PCNT THOC5 FAM193A IRS4 KCNH7 FHIP2A TMEM167A CCDC88C SCYL2 NHS ZNF609 LAMB3 SH2B1 LCA5L ADGRG4 DCAF10 MED13 C16orf78 OR10X1 FREM1 MYH10 ZNF569 MYO5C RXRA SLC16A2 ATF1 BRWD1 DUOXA1 CECR2 DENND1C ADSL NSMCE1 RNF157 RPL41 ZNF280B AOPEP FAT3 PCSK5 SEMA6C MED27 GPAT2 PRUNE2 ODF2 NYNRIN NWD2 KCTD9 FFAR3 SCML1 C2CD3 AKAP4 TP53 ZEB1 HMCN1 SIRPA TATDN2 EEF1D PLCG2 DGUOK MTMR8 CRABP1

Column: 12920_2020_777_MOESM8_ESM.xlsx-IDC_HotNet2_SNV_input-Unnamed_76
Genes (91): OPHN1 SMAD3 SAGE1 ZNF646 PTCHD1 PLPPR1 ABCB10 MKNK2 MGA PEBP1 PCDHGA3 TATDN3 CRTC3 CSPP1 PHLPP2 SPTA1 NUTM2F STRN4 HMCN1 SRGAP1 JPH4 ZNF418 DNA2 PFKFB2 SLC17A7 GPR101 MBTPS1 TP53BP1 SPATA31D1 AWAT1 NIN PHRF1 LOXHD1 FGD3 SPECC1L DQX1 VCX3B LLGL2 PRUNE2 NREP PLD2 ERBB3 NOP14 LACTB MSL3 TULP3 FOXN1 SUN1 NET1 DUS1L KCNK6 CCDC60 PAGE1 CYP2A13 DHX58 KRTAP10-11 CELF6 POLE PLEC RBM10 TTYH2 CNKSR2 ALDH8A1 HOXC4 FBN1 OSBPL10 TLN1 TTC16 TNKS2 FAM120C COL4A5 PIWIL3 DCAF10 SEMA6C BANP ZNF467 UBAP1L ARCN1 BTK ITGB2 LAT COX7B2 KANSL3 NKD1 SCN7A EIF2S2 MARK2 PRAME LETM2 CCDC172 KIFBP

Column: 12920_2020_777_MOESM8_ESM.xlsx-IDC_HotNet2_SNV_input-Unnamed_77
Genes (91): NPFFR2 SLC6A8 MCTP2 MBTPS2 ECPAS TAF1 NOP14 H2BW1 SIAE ALOX15B GSE1 CHD2 OR6K2 TM9SF3 PCSK5 GLUD2 COL5A1 SIGLEC12 PTPN3 CLPX LMNTD2 PFKFB4 ACTL9 NLGN3 PDYN ZBTB7C OR13C4 N4BP1 INMT TP53 SCNM1 CTDSP2 CHRNB4 GTF2E2 MIA3 DHTKD1 STK39 COL4A5 MYO18B PREX2 KCNH4 NFATC4 SEMA4F AFF3 PRG4 TCN2 SRCAP FBRSL1 PHLDB3 CCDC9 TDRD7 POLA1 GRK2 BTK MN1 ZNF462 PCDHA7 MAGEC1 OR56A1 CYP27B1 MICOS13 ZNF333 LMAN1L ADGRE2 PYGL ACTN4 AWAT2 SYT9 PLXNA4 BTBD7 VPS13A URB2 TMEM233 CCDC102B ATP2A1 CEP152 CEP95 HERC1 SLC2A11 ZSCAN2 DOCK11 NCOR2 CTCF PCDHGB7 UBE2V2 LRCH2 KCTD3 GEMIN4 LPCAT3 DNAJB7 ALG2

Column: 12920_2020_777_MOESM8_ESM.xlsx-IDC_HotNet2_SNV_input-Unnamed_78
Genes (89): GLG1 DGAT2 ODF1 ZNF28 ZC2HC1A TMEM245 CCDC183 TBC1D8B INO80E BLMH ZNF559-ZNF177 DOCK3 TACC2 MAP3K12 SPINK5 ADH5 CCDC8 HERC4 DOCK6 NEUROD6 PLXNA3 WRN ERICH6B DDI1 CCNA1 EXOC8 LBR P2RY10 ACSF2 ZNF615 SPTBN5 DNAH3 LILRA1 CDH11 PI4KB GPALPP1 MAGI1 MRPL43 TAB3 GCC2 LRP2 PRG4 RIN2 LRFN5 DUOX1 MLST8 LRP1 LRRTM4 GPS2 F8 PAPLN ABCA1 NDUFAB1 OR6K3 STAM MEGF8 OTOGL TNRC6B SQSTM1 NPDC1 CGNL1 KREMEN1 ACBD3 INPP5K ARMCX4 FANCB DEPDC5 RPTOR FEZ1 FAM131B PRKCSH ROR2 CCDC154 FADS2 NRK ATP2B1 QSER1 LINGO1 GGA1 CDC73 ZNF333 SEMG1 PTPRJ MYH8 HYDIN SVEP1 PDXDC1 IREB2 NOP14

Column: 12920_2020_777_MOESM8_ESM.xlsx-IDC_HotNet2_SNV_input-Unnamed_79
Genes (83): SLC25A43 ZNF682 URGCP SLC25A12 PAAF1 ABCA2 DIS3 OTC COPS2 CNOT12 ADH5 EMX2 POLR3E MOV10L1 EMILIN2 STOML3 SF3B3 ALDH5A1 MAP10 DEPDC4 ANXA3 NUP133 ATP10B ZNF831 ATG4D PARP3 FBXL19 PTK2 MYH1 PCNX2 PLS3 MAP3K5 FAM131B SLC15A1 ASH2L PLEKHF2 TESC IFI16 CGNL1 RGS3 GSPT1 CT83 DAND5 EIF3L RBM38 ZNF431 SLC9A8 CTPS2 FKBP3 TP53 MANSC4 CFAP70 S100A2 QRICH2 BCL6B RNF103 STARD8 ADAMTS13 PCDH12 GALNT5 KIF3B CMTR2 SLC10A3 TCEAL5 ZBTB39 NTAN1 CD37 BCL7C NLRP12 NOP2 SMURF2 GPRIN2 ANLN CYB561 KCNT2 ALDH2 MUC2 ADAMTS8 MARK2 ADD3 VCX3A SGSM2 CATSPERB

Column: 12920_2020_777_MOESM8_ESM.xlsx-IDC_HotNet2_SNV_input-Unnamed_80
Genes (84): TAB3 MAP10 XRCC6 HECTD4 UCP2 DNHD1 CYTH4 DNMBP PLEKHH1 MED14 TPM1 HOXC6 HTATSF1 RPL35 ZNF91 BAZ1B ITGA6 PLEC CATSPERZ STARD3NL GPRIN2 TSC2 PABPN1L GLRX3 BAG3 ATP1A2 ABCA6 INF2 METRN RMND1 TMED2 ARID4B CDH26 CEP192 HDAC7 ZNF628 LRTM1 SLCO4A1 LRR1 N4BP1 DNAH2 MAGEE1 ANKS1B ADM5 LAMP2 OGT NDUFA1 TICAM1 PTPRT CPAMD8 HEATR3 LOXHD1 AQP10 NCOR1 TRPC3 BAZ2B ERBB3 DTX1 MDP1 TMT1B NFKB1 RPTOR CREBRF TRAF7 RTN1 OR3A1 PRELP ZNF626 SYT8 TNFRSF11B DNAH3 ZNF469 VAMP7 CABCOCO1 TP53 IGBP1 FAM131B PAG1 BTN3A1 VCX ITPRIPL1 HS3ST2 NPAS4 KIDINS220

Column: 12920_2020_777_MOESM8_ESM.xlsx-IDC_HotNet2_SNV_input-Unnamed_81
Genes (81): MED12 ERBB3 ZMYND15 EIF5B BLOC1S2 TENM4 NFKB2 SYK APPL1 ALDOA XRRA1 NF1 NEXMIF DGKH ESYT1 TBC1D25 XRCC6 TENM1 CATSPERZ SV2B ALX4 SCUBE2 ATP1A4 CIT FOXR2 SPPL3 STAT5A MED15 KMO PTPN12 ELK1 CYFIP1 SACS SURF6 SIX1 CSMD1 SRGAP2 KMT5B DPP4 SPTBN4 RAI1 OAS1 PCID2 ZNF572 TRIB2 CCDC198 ZNF841 GRIN3B OR52M1 TRPS1 MAST1 SH2B1 TIFA GLYR1 MUC2 HELZ2 PASD1 TP53 UTP20 MUC17 ARFGAP1 BTN2A1 EMC7 ACSS2 SYNE1 GGPS1 ATP8B2 RIPK1 ACSF2 TTN LRCH2 GGTLC1 KIR2DL2 PIK3C3 SAFB2 CKLF ZC3H14 TSNAXIP1 URI1 DDX60 RPH3AL
